Paper: PMC9253146
Gene lists read by software from the paper's tables and supplementary files (Rummagene). Names were converted to human gene symbols, whatever the organism studied; row order is not kept.

Column: 41598_2022_15578_MOESM2_ESM.xlsx-Table_S2-Table_S2_Differentially_expressed_genes_of_musculoskeletal_samples_between_older_60_years_of_age_and_young_30_years_of_age_adults
Caption: 1960 musculoskeletal DEGs were retrieved in older adults when compared to younger counterparts (Table **S2**)  Supplementary Information 2
Genes (1834): A1BG AADAT AAGAB AASDH ABCA5 ABCA6 ABCA9 ABCB4 ABCC2 ABCG1 ABCG2 ABHD14A-ACY1 ABHD3 ABITRAM ABLIM3 ABRAXAS1 ACAD11 ACADS ACADSB ACAP1 ACOT13 ACTB ACTC1 ACTR3B ACVR1C ACYP2 ADA ADAMTS5 ADAMTSL4 ADAP2 ADAT1 ADD3 ADGRA3 ADH1B ADH1C ADI1 ADIRF ADM ADNP2 ADSL AFG2B AGAP6 AGAP9 AGBL3 AGT AGTR1 AHCTF1 AHNAK2 AIDA AIMP2 AK1 AKAP19 AKAP7 AKR1C1 ALDH2 ALG3 ALPK2 ALPK3 AMHR2 AMIGO1 AMPD3 ANAPC16 ANAPC4 ANK3 ANKHD1 ANKRD10 ANKRD11 ANKRD12 ANKRD13A ANKRD13B ANKRD13C ANKRD23 ANKRD36 ANKRD36B ANKRD6 ANP32B ANXA2 ANXA4 ANXA6 AOC2 AOPEP AP4B1 APCDD1 API5 APLP2 APOBEC2 APOO APPL2 ARCN1 ARHGAP20 ARHGAP32 ARHGAP36 ARHGAP42 ARHGEF6 ARHGEF9 ARID4A ARL15 ARL6IP5 ARMC1 ARMCX4 ARPP21 ARRDC3 ARSG ASB12 ASCC2 ASPRV1 ASS1 ATAD2 ATF4 ATF6 ATG101 ATG12 ATG13 ATG2B ATG4D ATL1 ATM ATN1 ATP1B2 ATP1B4 ATP5F1D ATP5MC3 ATP5MJ ATP5MK ATP5PF ATP6V0B ATP6V0E1 ATP7B ATP8A1 ATP8B1 ATP8B4 ATPSCKMT ATRAID ATRX AURKAIP1 AVEN AVPI1 AZI2 B3GNT9 B4GALT4 BAIAP3 BANP BAZ1A BAZ2B BBS4 BCL6 BCL7A BCLAF1 BCLAF3 BCOR BEST3 BEX2 BHLHE40 BICRAL BIN1 BLNK BLOC1S2 BMPR2 BNC2 BNIP3L BOLA2 BOLA3 BPGM BPIFB2 BPTF BRICD5 BRSK1 BRWD1 BTAF1 BTBD17 BTBD18 BTBD6 BTG2 C10orf143 C12orf75 C14orf39 C15orf40 C15orf61 C16orf54 C18orf32 C1QA C1QB C1QC C1R C1S C1orf115 C1orf122 C20orf96 C2CD5 C2orf69 C3 C3orf18 C3orf80 C4orf46 C4orf54 C5orf34 C6 C6orf136 C6orf52 C6orf89 C8orf44-SGK3 C8orf82 CACFD1 CACHD1 CALHM3 CAMK2B CASP1 CASQ1 CATSPER2 CBR1 CBX1 CCAR1 CCDC12 CCDC127 CCDC154 CCDC167 CCDC186 CCDC28A CCDC3 CCDC39 CCDC69 CCDC86 CCN1 CCN2 CCN3 CCN5 CCNC CCNG1 CCNH CCNJL CCPG1 CCS CCT5 CCT7 CD14 CD1D CD302 CD55 CDC20 CDC26 CDC40 CDC42EP1 CDC5L CDC7 CDH23 CDIN1 CDK5RAP3 CDKN1B CDKN2C CDO1 CEBPB CENATAC CENPQ CENPU CENPX CEP126 CEP192 CEP290 CEP350 CEP78 CEP95 CERS5 CERT1 CES1 CES5A CETN3 CFAP161 CFAP44 CGRRF1 CHAD CHCHD1 CHCHD10 CHCHD2 CHCHD4 CHCHD7 CHD1 CHD6 CHD8 CHMP3 CHST1 CHSY3 CIAO2A CIAO3 CIART CIDEC CILP CIRBP CISD1 CISD3 CKB CLCN6 CLDN12 CLEC11A CLEC2B CLEC3B CLGN CLIC2 CLIP1 CLK1 CLK2 CLK4 CLMP CLN5 CLN8 CLUH CMA1 CMC2 CMKLR2 CMSS1 CNNM3 CNOT4 CNOT7 CNST COA4 COA6 COBL COG5 COL1A2 COL21A1 COL28A1 COL4A5 COL4A6 COMTD1 COPS5 COPS7A COQ10A COX10 COX17 COX20 COX4I1 COX6B1 COX6C COX7A1 COX7B COX7C COX8A CP CPA3 CPA5 CPB1 CPE CPEB1 CPEB4 CPED1 CPM CPTP CPVL CRADD CRIM1 CRIPT CRLF1 CRLF3 CRNKL1 CRY1 CRY2 CRYBB3 CRYL1 CSF1R CSF2RB CSNK1D CSRP2 CST6 CST7 CTAG1A CTBS CTDP1 CTDSPL CTH CTIF CTNNBIP1 CTSB CTSF CTSG CTSK CTSO CTSS CTTNBP2NL CUEDC2 CUTC CUX1 CWC22 CXXC4 CXorf38 CYB5B CYBRD1 CYC1 CYP27A1 CYP27C1 CYP4X1 CYS1 CYSTM1 DAAM2 DAB2 DACT1 DBF4 DBI DBNDD2 DCLK1 DCLRE1A DCP1A DCUN1D3 DDB2 DDIT4L DDR1 DDX1 DDX19B DDX24 DDX5 DECR1 DENND11 DENND2B DENND4A DEPDC7 DEPP1 DEPTOR DERL1 DES DEXI DGKG DHCR7 DHRS7C DHRS9 DHX36 DHX57 DIO3 DIP2B DISP1 DKKL1 DLK2 DLX4 DMRT2 DMTF1 DMXL1 DNAH2 DNAJA1 DNAJB1 DNAJB14 DNAJC15 DNAJC18 DNAJC19 DNAJC28 DNAJC5B DNER DNPH1 DOCK11 DONSON DOP1A DPF1 DPH2 DPH3 DPP4 DPP6 DPT DPY19L4 DPY30 DRAM1 DRD2 DROSHA DSN1 DTD1 DUSP3 DYNLT1 DZIP1 EBF3 EBLN2 ECHDC2 ECM1 ECPAS ECSIT EDA2R EDEM1 EDN1 EEF1G EFCAB7 EFEMP1 EFEMP2 EFNA1 EGFL7 EGLN3 EGR1 EHBP1L1 EID2B EIF1AX EIF2B3 EIF2D EIF2S1 EIF3C EIF4A1 EIF4A2 EIF4EBP1 ELAVL2 ELL3 EMB EME1 EMX1 ENC1 ENDOG ENDOV ENPEP ENPP3 ENTPD1 EOGT EP300 EPB41L3 EPC2 EPDR1 EPRS1 ERAL1 ERAP1 ERFE ERN2 ERRFI1 ESCO1 ESPN ESRRA ESYT1 ETAA1 ETFRF1 ETNPPL ETV4 EVI2B EXOC8 EXOSC7 EZH2 F13A1 F5 FAF2 FAM107B FAM114A1 FAM120B FAM133B FAM13B FAM161A FAM171A1 FAM171A2 FAM174A FAM174C FAM222A FAM3A FAM50B FAM89B FAM8A1 FANCE FAP FASTK FAT1 FBLN5 FBN1 FBP2 FBXL3 FBXO16 FBXO31 FBXO8 FBXW2 FCER1G FCGR2B FCSK FEZ2 FGF19 FGF2 FGF7 FGFBP2 FGGY FHDC1 FHIT FHL2 FHL3 FIBIN FIGLA FILIP1 FLII FLRT2 FLRT3 FLT1 FLVCR1 FMNL2 FMO4 FMR1 FNBP1 FNDC5 FNIP1 FOSL2 FOXO1 FOXO3 FRA10AC1 FRAT2 FSTL1 FUBP1 FUT1 FXYD2 FXYD6 FZD2 G2E3 G6PC3 GAA GABPB2 GADD45G GALNT17 GALR2 GANAB GAPDH GARRE1 GAS2 GBP2 GCH1 GDA GEM GET4 GGH GID4 GINS4 GLB1 GLCE GLG1 GLOD4 GLP1R GLRX GLRX2 GLRX5 GMPR GNAZ GNG2 GNG5 GNPNAT1 GOLGA6L4 GON4L GON7 GOT1 GOT2 GPALPP1 GPAM GPATCH2L GPATCH8 GPBP1 GPCPD1 GPIHBP1 GPR137 GPR137B GPR137C GPR162 GPR176 GPR183 GPR34 GPX3 GRAMD1C GREB1L GREM1 GRHPR GRK6 GRK7 GSDMC GSDME GSG1L GSPT2 GSTK1 GSTZ1 GTF2H2 GTF2H5 GTF2I GTF2IRD2 GTF3A GTF3C6 GTPBP4 GUCD1 GUCY2D GXYLT1 GXYLT2 GYPC H2AC14 H2AZ2 H3-3A HACE1 HAS3 HAUS3 HAUS6 HBEGF HBP1 HCCS HCFC1R1 HCFC2 HCN1 HDDC3 HERC2 HERPUD1 HERPUD2 HES7 HEXIM2 HIF1A HIGD1B HIKESHI HINT2 HJV HLF HMBS HMGN3 HMGXB4 HNRNPA1 HNRNPH2 HNRNPR HNRNPU HNRNPUL2 HOOK2 HOXB2 HOXB4 HOXC10 HOXC11 HOXD12 HPDL HPGD HPGDS HPN HPS6 HRH1 HS6ST2 HSBP1 HSD11B1L HSD17B7 HSP90B1 HSPA2 HSPB7 HSPB8 HTR2B HTRA1 HTRA4 ICAM3 ICE1 ICE2 ID4 IDI2 IDNK IFRD1 IFRD2 IFT88 IGDCC4 IGFBP3 IGFBP6 IGFBPL1 IGFN1 IGSF21 IK IL10RA IL15 IL17C IL17RB IL18 IL31RA IL33 IMPA2 INO80B INPP5B INSR INTS2 IQGAP1 IRS2 IRX3 ISCA1 ISCU ISLR ISOC2 ITGAM ITGAV ITM2C ITPKA ITPRID2 IZUMO4 JAK2 JAZF1 JCHAIN JOSD1 KANSL1 KANSL1L KAT6B KATNBL1 KBTBD11 KCMF1 KCNA10 KCNH3 KCNH8 KCNJ16 KCNMA1 KCNRG KCNS1 KDM3B KDM4A KDM5A KDM7A KIAA0232 KIAA0408 KIAA1191 KIF26A KIF3B KIN KIZ KLF5 KLHDC1 KLHL15 KLHL2 KLHL27 KLHL8 KLK1 KLRC4-KLRK1 KMT2E KNOP1 KRT10 KRT31 KRT33A KRTAP19-1 KYAT3 LAMA2 LAMTOR5 LBP LCE1E LCOR LCP1 LDAF1 LDHA LEMD3 LEP LEPR LGI1 LGMN LHFPL1 LHFPL2 LHX5 LIMA1 LIMS3 LIN52 LINS1 LMO1 LMOD1 LNX2 LOXL1 LPCAT1 LPIN2 LPO LRFN5 LRIG3 LRP1B LRP2BP LRPPRC LRRC3 LRRC32 LRRC39 LRRC3B LRRC55 LRRC57 LRRC69 LRRK2 LSM1 LSM10 LTBP2 LUC7L LUC7L2 LUC7L3 LUM LY75 LY96 LYSET LYVE1 LZTS1 MACROH2A1 MAD2L1BP MAGEB4 MAGED1 MAGED2 MALT1 MAML1 MAMSTR MAN1A1 MAN1C1 MAN2A1 MANBA MAP1B MAP1LC3B MAP3K7CL MAP4K2 MAP4K3 MARK3 MARS1 MBD4 MBNL1 MCCC1 MCM6 MCRIP2 MCU MDH1 MDM2 MDM4 MECP2 MECR MED12 MED13 MED6 MEF2A MEIS1 MEIS2 METTL21C METTL5 MFAP4 MFAP5 MFSD8 MGP MGST1 MIB1 MICOS13 MIEN1 MIGA1 MINDY2 MINDY3 MKNK1 MLF1 MLST8 MLXIPL MMADHC MMD MOB3C MON2 MORC3 MORF4L2 MORN2 MPDZ MPEG1 MPPED2 MPV17L2 MRC1 MRLN MROH7 MRPL11 MRPL12 MRPL15 MRPL18 MRPL19 MRPL21 MRPL3 MRPL33 MRPL34 MRPL35 MRPL36 MRPL39 MRPL4 MRPL41 MRPL46 MRPL48 MRPL51 MRPS12 MRPS16 MRPS17 MRPS22 MRPS24 MRPS26 MRPS33 MRPS9 MS4A4A MS4A7 MSANTD2 MSANTD3-TMEFF1 MST1R MT1F MT1H MT1X MTF1 MTF2 MTFMT MTFP1 MTHFD2L MTLN MTMR4 MTO1 MTR MTRES1 MTRF1 MTURN MTUS1 MTX2 MUC3B MUL1 MUS81 MVB12A MVP MXI1 MYBPC2 MYC MYH7B MYH8 MYL1 MYL11 MYL12A MYLK3 MYLK4 MYO1C MYO9B MYOF MYOM2 MYOZ1 MYOZ2 MYPN N4BP2L2 NAA10 NAA16 NAA25 NAA38 NANOS1 NAP1L2 NAP1L3 NARS1 NASP NAXD NBPF10 NBR1 NCBP2AS2 NCR3LG1 NDN NDRG4 NDST2 NDUFA12 NDUFA3 NDUFA6 NDUFA9 NDUFAB1 NDUFAF2 NDUFAF5 NDUFB10 NDUFB11 NDUFB5 NDUFB6 NDUFB9 NDUFC1 NDUFS3 NDUFS4 NDUFS6 NDUFV2 NECAB3 NECAP1 NEDD8 NEGR1 NEMF NEURL2 NFAT5 NFYA NGRN NHP2 NHS NINJ2 NIT1 NKAIN2 NKIRAS2 NKRF NMB NME1-NME2 NMNAT1 NMT2 NOL8 NOP10 NOP14 NOP16 NOP53 NOP58 NOX4 NOX5 NPIPA1 NPIPA5 NPL NPNT NR2C2 NR3C1 NR4A2 NRDC NRF1 NSMCE1 NT5C2 NT5E NT5M NTAN1 NUBP1 NUBP2 NUCB1 NUDT12 NUDT21 NUDT9 NUFIP2 NUMB NUP107 NUP58 NUP85 NUP98 NXF1 NXF3 OARD1 OCA2 OCEL1 OFD1 OLA1 OMD OPN3 OR12D2 ORAI1 OSBPL9 OSGIN2 OST4 OTOF OXCT1 OXLD1 OXSM P2RY14 PAAF1 PABPC1 PADI2 PAFAH1B1 PAIP2B PAK6 PALM2AKAP2 PAM PAN2 PAN3 PAPOLA PAQR4 PAQR9 PARM1 PARP3 PARVG PAXIP1 PCDHB14 PCDHB2 PCDHB5 PCDHGA4 PCDHGA8 PCM1 PCMTD1 PCNA PCOLCE2 PCSK4 PCSK5 PDCD6IP PDE4B PDE4DIP PDE6G PDE7A PDGFD PDHA1 PDHB PDIA3 PDIK1L PDLIM1 PDZRN3 PEAR1 PEDS1 PER2 PERM1 PET100 PEX1 PEX13 PEX19 PEX5L PFAS PFKM PGAM2 PGBD1 PGK1 PGM1 PGM3 PGP PHB2 PHF13 PHF3 PHKA1 PHYHD1 PI4K2B PIAS1 PIGA PIGH PIK3CD PIKFYVE PIMREG PIP4P2 PJA2 PKD2 PKDCC PLA1A PLA2G2A PLA2G7 PLAAT1 PLAG1 PLAT PLEKHA1 PLEKHF1 PLEKHG1 PLGLB1 PLGRKT PLIN1 PLIN3 PLOD1 PLPP5 PLPPR4 PLSCR3 PLSCR4 PLTP PLXNB1 PLXNC1 PMEPA1 PNMA8A PNMA8B PNPLA2 POGLUT3 POLA1 POLB POLE POLE2 POLR2I POLR2J POM121C POMC POMT2 POPDC3 POT1 POU3F1 PPDPFL PPIC PPIG PPIL4 PPIP5K1 PPIP5K2 PPL PPM1D PPM1G PPM1L PPP1R12A PPP1R14B PPP1R3E PPP2CA PPP2R3C PPP4R3A PPP6R3 PPWD1 PRADC1 PRAG1 PREPL PRG4 PRIMPOL PRKAA2 PRKAG1 PRKDC PRKRA PRL PRNP PROS1 PROX1 PRPF38A PRPF38B PRPF39 PRR29 PRRC2B PRRC2C PRRG1 PRRX1 PRSS23 PSMA5 PSMA7 PSMA8 PSMB1 PSMB10 PSMC2 PSMD12 PSMD8 PSTPIP2 PTCD3 PTDSS2 PTGES2 PTGFR PTPRK PTRH2 PTRHD1 PTS PTTG1 PUM1 PUS10 PUS7L PWWP3B PXDNL PYGL PYGM QKI RAB10 RAB11A RAB11FIP3 RAB14 RAB23 RAB38 RAB4A RAB5IF RAD21 RAD51AP1 RADX RALGAPA1 RALGAPA2 RALY RALYL RANBP2 RASA1 RASGEF1C RBBP4 RBBP8 RBM12 RBM12B RBM18 RBM20 RBM25 RBM28 RBM39 RBM4 RBM41 RBM5 RCC2 RCCD1 RECQL REL RELT RERG RERGL REST REV1 REV3L RFC2 RFK RFX6 RFX7 RGL1 RGN RGS2 RHOD RIIAD1 RILP RILPL1 RIMKLB RIMOC1 RINT1 RIOK2 RIPOR2 RLIG1 RLIM RNASE4 RNASE6 RNF10 RNF103 RNF111 RNF115 RNF123 RNF139 RNF141 RNF20 RNF217 RNF5 RNPC3 ROBO2 ROGDI RORB RP2 RPA4 RPL17 RPL23A RPL26L1 RPL30 RPL36A RPL3L RPL41 RPLP0 RPP25L RPS10 RPS18 RPS19BP1 RPS3 RPSA RPUSD2 RRAGB RRM1 RSBN1 RSF1 RSL24D1 RTCA RTN3 RTN4 RTRAF RXRG RYBP RYR3 S100A4 SAA1 SACK1B SACS SAMD13 SAP18 SARS1 SAT1 SBF2 SBSN SCAI SCART1 SCG2 SCG5 SCGB3A2 SCN2A SCN4B SCO2 SCRN1 SCUBE2 SDC2 SDC4 SDCBP SDHC SDR16C5 SDR9C7 SEC14L5 SEC16A SEC23B SEC31B SECISBP2L SELENOM SELENOP SELENOW SEM1 SEMA6A SENP6 SEPTIN10 SEPTIN9 SERINC1 SERP1 SERPINE2 SERPINF1 SESTD1 SF3B1 SF3B5 SFRP2 SGMS1 SGMS2 SH3BGRL SH3BGRL2 SH3RF3 SHISA4 SHPRH SIDT1 SIGLEC16 SIN3B SIPA1 SIPA1L1 SIRT1 SIVA1 SKIC8 SLA SLA2 SLAIN1 SLC15A2 SLC16A10 SLC16A4 SLC16A6 SLC16A7 SLC18B1 SLC1A4 SLC20A1 SLC25A12 SLC25A13 SLC25A19 SLC25A26 SLC25A3 SLC25A36 SLC25A4 SLC25A51 SLC26A2 SLC26A9 SLC35A5 SLC35F1 SLC37A4 SLC38A1 SLC38A6 SLC38A7 SLC38A9 SLC3A1 SLC40A1 SLC44A5 SLC46A2 SLC71A1 SLC7A6 SLF1 SLIRP SLIT2 SLITRK4 SLK SLMAP SLN SLPI SLTM SLU7 SLX4IP SMAD9 SMARCA5 SMARCAD1 SMC4 SMC5 SMCHD1 SMIM20 SMIM26 SMOC1 SMTNL2 SMUG1 SNAP23 SNAPC1 SNAPC3 SNF8 SNRPA1 SNRPD2 SNTA1 SNX10 SNX14 SNX30 SNX7 SOCS5 SON SOX9 SP1 SP4 SPAG7 SPATA1 SPDYE1 SPECC1L SPIN4 SPOPL SPPL2A SPPL2B SPSB1 SPTLC1 SPTY2D1 SRP14 SRPX SRRM1 SRRM2 SRSF10 SRSF11 SSB SSBP2 SSBP3 SSNA1 ST3GAL5 ST6GALNAC2 STAG1 STAG2 STEAP2 STIM2 STIMATE STK25 STK40 STMP1 STRADB STRAP STRIP2 STUB1 STX17 STX4 STXBP5 SUGCT SULF1 SULT2B1 SUSD1 SUSD3 SUSD5 SUV39H1 SYNPO2 TACC3 TACO1 TAF11 TAF15 TAF1D TAF5 TAFAZZIN TAL2 TAOK3 TARDBP TATDN3 TBC1D23 TBC1D9B TCEAL3 TCEAL7 TCF15 TECPR2 TENT2 TENT4A TENT5C TERF1 TEX264 TFAP4 TGFBR3 THAP10 THAP4 THAP8 THBS2 THEM6 THRAP3 THTPA THUMPD1 TIA1 TIGAR TIGD2 TIMCC TIMM10 TIMM21 TIMM23 TIMM8B TIMMDC1 TIMP1 TIPIN TJP2 TLCD3B TLE4 TLE5 TMED1 TMEM109 TMEM11 TMEM141 TMEM147 TMEM151A TMEM158 TMEM176A TMEM200A TMEM237 TMEM260 TMEM266 TMEM33 TMEM35A TMEM38A TMEM59L TMEM9 TMOD4 TMTC1 TMTC3 TMTC4 TNF TNFSF13B TNNI2 TNNT3 TOGARAM2 TOMM40 TOMM40L TOMM5 TOP1 TOPBP1 TOPORS TOR1AIP2 TPPP TPPP3 TPR TPSAB1 TPSB2 TRAF2 TRAPPC5 TRIM22 TRIM33 TRIM38 TRIM41 TRIM51 TRIM52 TRIM55 TRIM73 TRIP12 TRMT10C TRMT11 TRMT112 TRMT13 TRPM7 TRPS1 TRPT1 TSC22D1 TSLIG1 TSLIG3B TSLP TSPYL4 TTC14 TTC3 TTC4 TTI1 TUBA8 TUBB4B TUBB6 TUBD1 TUBE1 TUBG1 TUBGCP4 TUSC1 TUSC2 TUT7 TXNDC16 TXNL1 U2SURP UBALD2 UBE2D4 UBE4B UBFD1 UBL4A UBXN7 UCHL3 UGCG UGDH UGP2 UHRF1 UNC13C UPF1 UPF3A UQCC2 UQCC3 UQCC6 UQCR10 UQCR11 UQCRC1 UQCRFS1 UQCRH UQCRQ USE1 USHBP1 USO1 USP1 USP11 USP32 USP34 USP40 USP54 UVRAG VCAM1 VCAN VDAC2 VEGFB VEGFC VEGFD VN1R1 VPS26A VPS37A VPS37B VSIG4 VSNL1 WAPL WASF2 WASHC2C WASHC3 WASHC4 WDR11 WDR45 WDR75 WIPI1 WLS WNT5A WRN WSB1 XG XPC XPO1 XPO4 YAP1 YKT6 YTHDC2 YWHAQ YWHAZ ZBTB16 ZBTB20 ZBTB21 ZBTB32 ZBTB34 ZBTB41 ZC3H14 ZC3H7A ZCCHC8 ZDHHC13 ZDHHC16 ZDHHC19 ZDHHC2 ZFAND6 ZFP36 ZFYVE21 ZFYVE26 ZHX2 ZHX3 ZMAT3 ZMAT5 ZMPSTE24 ZMYM1 ZMYM4 ZMYM6 ZNF10 ZNF112 ZNF117 ZNF121 ZNF136 ZNF174 ZNF177 ZNF195 ZNF217 ZNF222 ZNF227 ZNF260 ZNF274 ZNF285 ZNF302 ZNF32 ZNF358 ZNF367 ZNF385B ZNF404 ZNF418 ZNF426 ZNF432 ZNF441 ZNF559 ZNF562 ZNF566 ZNF569 ZNF582 ZNF585A ZNF606 ZNF615 ZNF616 ZNF654 ZNF700 ZNF706 ZNF711 ZNF721 ZNF747 ZNF76 ZNF770 ZNF782 ZNF814 ZNF839 ZNF84 ZNRF3 ZRSR2 ZSCAN18 ZSCAN29 ZSCAN30 ZSWIM4 ZXDC ZZZ3

Column: 41598_2022_15578_MOESM1_ESM.docx-1-Gene_ID
Caption: from healthy controls (n = 204) and patients with AD (n = 290) (Table **S1**)  Supplementary Information 1
Genes (395): AAGAB ABCB4 ABHD14A-ACY1 ACADSB ACTB ADAMTSL4 ADIRF AGAP9 AGBL3 AHNAK2 ALPK2 ANAPC16 ANK3 ANKRD12 ANKRD13A ANKRD36 ANKRD36B ANKRD6 ANP32B ANXA2 ANXA6 API5 APLP2 APOO ARHGAP20 ARHGAP32 ARHGEF9 ARMCX4 ARSG ATG2B ATL1 ATP5MC3 ATP5MJ ATP6V0B ATP6V0E1 ATP8B1 ATP8B4 ATRX AZI2 BAZ1A BCL6 BHLHE40 BRWD1 C1QB C1S C3 C6orf89 CACFD1 CAMK2B CBR1 CCDC69 CCN2 CCNC CCT5 CCT7 CDC40 CEP290 CHCHD2 CIART CIRBP CLIP1 CLN8 CMSS1 COA6 COL1A2 COPS5 COX7B CP CPEB4 CPM CRIPT CUX1 CXorf38 CYC1 DCLK1 DDIT4L DDX1 DGKG DHRS9 DHX36 DNAJB1 DNPH1 DPP6 DPY30 DRD2 EBLN2 EDN1 EFCAB7 EGR1 EIF2B3 EIF3C ENC1 ENDOG EPB41L3 EPDR1 ESPN EXOC8 EXOSC7 F5 FAM107B FAM161A FAM171A2 FAT1 FBXO16 FGF13 FHDC1 FHL2 FLII FLT1 FMNL2 FNIP1 FOXO1 FXYD2 FXYD6 GALNT17 GAPDH GBP2 GCH1 GDA GET4 GINS4 GLOD4 GLRX GNG2 GON4L GOT1 GOT2 GPAM GPATCH2L GRAMD1C H2AC14 HBP1 HIGD1B HIKESHI HJV HLF HS6ST2 HSP90B1 HSPB8 ID4 IDNK IGFBPL1 IK IL17RB IL31RA JAK2 JAZF1 KBTBD11 KCNJ16 KIN KIZ KMT2E KRT31 KRT33A LDHA LHX5 LIMA1 LMOD1 LRFN5 LRPPRC LRRC32 LRRC39 LRRC55 LRRC69 LUC7L3 LUM MACF1 MACROH2A1 MAD2L1BP MAGED1 MAGED2 MALT1 MAP1B MBD4 MBNL1 MCCC1 MDH1 MDM2 MDM4 MECR MED13 MED6 MFAP4 MGST1 MIB1 MMADHC MON2 MORF4L2 MRPL15 MRPL21 MRPL4 MRPS12 MRPS26 MRPS9 MSANTD3-TMEFF1 MT1F MT1X MTX2 MVB12A MYH8 MYL11 MYL12A MYOF NAA38 NAP1L2 NCBP2AS2 NDRG4 NDUFAB1 NDUFB10 NDUFB5 NDUFS3 NDUFV2 NECAP1 NFAT5 NFYA NHP2 NIT1 NKIRAS2 NMT2 NOP16 NPIPA5 NPNT NT5M NUCB1 NUDT21 NUP58 NUP98 OARD1 OPN3 OXCT1 OXLD1 P2RY14 PAAF1 PAFAH1B1 PAQR4 PARM1 PCDHGA4 PCSK5 PDHB PEAR1 PFKM PGK1 PGM3 PHYHD1 PLA1A PLA2G2A PLGLB1 PLSCR4 PLXNB1 PNMA8A PNMA8B POGLUT3 POLB POM121C POT1 PPL PPP2CA PPP2R3C PREPL PRKAG1 PRKRA PRNP PRPF38B PSMA5 PSMA7 PSMA8 PSMB1 PSMC2 PSMD12 PSMD8 PTGFR PTPRK PTRH2 QKI RAB11A RAB11FIP3 RAB38 RAD51AP1 RALYL RASA1 RBBP4 RBM25 RBM5 RERG REST RIIAD1 RLIG1 RLIM RNASE6 RNF141 RNPC3 ROBO2 RORB RP2 RRAGB RSBN1 RTN3 RTRAF SAP18 SARS1 SAT1 SCG2 SCG5 SCN2A SDC4 SDR16C5 SEC31B SELENOP SEPTIN10 SERPINF1 SF3B5 SHPRH SIGLEC16 SIPA1L1 SIVA1 SKIC8 SLC15A2 SLC16A6 SLC25A12 SLC25A13 SLC25A3 SLC25A4 SLC44A5 SLF1 SLIRP SLIT2 SLITRK4 SMAD9 SMC4 SNRPA1 SNX10 SNX14 SOX9 SPPL2A SRRM2 STAG1 STAG2 STEAP2 STRIP2 SUSD1 TAF15 TCEAL7 TGFBR3 THEM6 TIPIN TJP2 TLE4 TMEM141 TMEM158 TMEM200A TMEM260 TMEM35A TMEM59L TMTC4 TOMM5 TOP1 TOR1AIP2 TRIM33 TRIM38 TRMT10C TRPM7 TRPS1 TUBB4B UGP2 UHRF1 UQCR10 UQCRC1 UQCRFS1 USP32 USP34 USP40 VCAN VEGFC VSNL1 WASF2 WASHC3 WNT5A YAP1 YKT6 YWHAZ ZBTB20 ZC3H14 ZFAND6 ZHX2 ZNF174 ZNF217 ZNF222 ZNF367 ZNF385B ZNF566 ZNF569 ZNF711 ZNF721 ZNF770 ZSCAN30

Column: 41598_2022_Article_15578.nxml--Gene_ID
Caption: derived from DEGs of musculoskeletal aging and AD were constructed, containing a sum of **1**  The top five ranked and overlapping hub genes according to 11 topological algorithms in the protein–protein interaction networks of musculoskeletal aging and Alzheimer’s disease differentially expressed genesP valueNDUFAB1UQCRC1UQCRFS1NDUFS3MRPL15
Genes (6): MRPL15 NDUFAB1 NDUFS3 OCA2 UQCRC1 UQCRFS1
